Source: Rummagene, which extracts columns of genes from supplementary tables. Genes are given as human symbols even where the study used another organism, and not in the table's order.

Genes (44): ALDH2, ATP5F1C, CA8, CANX, CFTR, DDX19B, DDX31, DERL1, DERL2, DERL3, ECHS1, EDEM1, ELANE, ERLEC1, ESR2, FASTKD4, FBXO2, FN1, GDPD1, GLP1R, GOT1L1, GSDMB, HSPA5, HSPA8, ICE2, KLK3, LAMTOR5, MAPK6, MIS12, OS9, PLK2, PRTN3, RAP2A, RCHY1, SDC2, SERPINA1, SNX27, SQSTM1, SSR1, TXNDC5, UPF3A, VCP, VKORC1, ZNF558
Column: Supplementary_Data2.xlsx-Table_4-Unnamed_7
Caption: databases. Seventy-three interactions involving SERPINA1 were identified in the BioGRID database (Fig. 7A and **Table SIV**)  Supporting Data

Genes (14): DERL1, DERL2, DERL3, EDEM1, EDEM3, ERLEC1, OS9, SERPINA1, SMAD4, SQSTM1, SRP54, SYVN1, TXNDC5, VCP
Column: Supplementary_Data2.xlsx-Table_4-Unnamed_8
Caption: databases. Seventy-three interactions involving SERPINA1 were identified in the BioGRID database (Fig. 7A and **Table SIV**)  Supporting Data

Paper: PMC7520747
